Source: Rummagene, which extracts columns of genes from supplementary tables. Genes are given as human symbols even where the study used another organism, and not in the table's order.

Genes (13): ACOD1 CD80 CD86 CIITA HIF1A IL1B IL6 JUN NFKB1 PFKFB3 PKM STAT1 STAT3
Column: fimmu-13-1051654.nxml--Macrophage_Type
Caption: macrophage phenotype markers, was obtained from a previous study (24) and is displayed in **Table 1**  Macrophage phenotype-related genesIL-10VEGFCD206CD204CD163ARG1IDOSTAT1IRF3NFKB1

Genes (11): ARG1 CD163 CD36 GATA3 MRC1 PPARG SHPK SOCS1 STAT6 TGFB1 TNF
Column: fimmu-13-1051654.nxml--M1
Caption: macrophage phenotype markers, was obtained from a previous study (24) and is displayed in **Table 1**  Macrophage phenotype-related genesIL-10VEGFCD206CD204CD163ARG1IDOSTAT1IRF3NFKB1

Genes (10): ARG1 CD86 IL10 IL1B IL6 IRF4 NFKB1 SHPK STAT3 TNF
Column: fimmu-13-1051654.nxml--M2a
Caption: macrophage phenotype markers, was obtained from a previous study (24) and is displayed in **Table 1**  Macrophage phenotype-related genesIL-10VEGFCD206CD204CD163ARG1IDOSTAT1IRF3NFKB1

Genes (10): ARG1 CD163 IL10 IRF4 NFKB1 STAT3 STAT6 TGFB1 TLR1 TLR8
Column: fimmu-13-1051654.nxml--M2b
Caption: macrophage phenotype markers, was obtained from a previous study (24) and is displayed in **Table 1**  Macrophage phenotype-related genesIL-10VEGFCD206CD204CD163ARG1IDOSTAT1IRF3NFKB1

Genes (10): ARG1 CD163 IDO1 IL10 IRF3 MRC1 MSR1 NFKB1 STAT1 VEGFA
Column: fimmu-13-1051654.nxml--M2c
Caption: macrophage phenotype markers, was obtained from a previous study (24) and is displayed in **Table 1**  Macrophage phenotype-related genesIL-10VEGFCD206CD204CD163ARG1IDOSTAT1IRF3NFKB1

Paper: PMC9871488
